Paper: PMC5387656
Source: Rummagene, which extracts columns of genes from supplementary tables. Genes are given as human symbols even where the study used another organism, and not in the table's order.

Column: VetWorld-10-293.nxml--Site
Caption: (G2 and G4) differed significantly from that of (G1, G6) and (G3, G5) (p<0.05) (**Table-2**)  Microbiological properties (SPC, MPN) of groundwater1G1G2G3G4G5G6overall
Genes (5): BAG6, C6orf47, CLIC1, GPANK1, PRB3
